Paper: PMC5306374
Source: Rummagene, which extracts columns of genes from supplementary tables. Genes are given as human symbols even where the study used another organism, and not in the table's order.

Column: table_1.xlsx-Sup_Table_1A_Ago_Downreg-Unnamed_3
Caption: Click here for additional data file
Genes (84): TYRO3, CYP2A13, TCL1B, RNASE13, NRSN2, MAST1, KCNA2, EEF1AKMT3, FAM209A, PLEKHM3, UBQLN4, DRICH1, OR2C3, PRTFDC1, OR10H1, STK36, PCDHB3, SLC17A8, H2BC17, VIPR1, CDKL5, C12orf43, REG3A, DNAL1, SOX2, DNAJC5B, RPUSD4, OR5L2, NEU3, ARHGAP6, VWDE, SV2A, PAFAH2, ATP13A4, CHRNA7, LDB3, ZSCAN12, CARD6, SHF, SLC18A2, HS3ST3A1, CASR, DNAI2, AKNAD1, SEC14L4, TRIM46, ZNF572, OSR1, ARID3B, PTGES, BRAT1, NXPE2, ANKRD29, PRSS37, TAAR2, GPX2, OPN1LW, LDLRAD1, CHRNB1, ANKRD35, FAM149A, FBXO36, PVALB, L3MBTL2, BCAS1, CCL21, SNX31, CHRNA3, CDHR3, OR1M1, KAZN, SRPX, C6orf15, LYPD1, OR6S1, GLB1L3, DMRT1, CXCL3, HSD3B1, GUCY1A2, CRCT1, CD300E, ZNF436, YIPF2

Column: table_1.xlsx-Sup_Table_1B_Ago_Upreg-Unnamed_3
Caption: Click here for additional data file
Genes (49): TPMT, TYMP, RFK, PFDN6, HCAR3, ETAA1, RNASEH1, H2AC4, HSD11B1, PLEKHO1, CSF1, HSPA14, BLOC1S2, POLR2D, POLR3GL, RALB, CCDC66, BCL2A1, BRD8, TERF2IP, RBM3, HDGFL3, WBP2, TNF, LONRF1, MESD, ALCAM, CTSH, H3C7, FAM219B, ICAM1, CDK19, TGM2, ZNF26, ATXN7L3, FBP1, FKBP3, PCNP, APOBEC3B, ACOT13, CXorf65, QPCT, MAP2K4, BCL11A, MTHFD2, GLRX3, SUDS3, CTNS, DOT1L

Column: table_1.xlsx-Sup_Table_1C_Antag_Downreg-Unnamed_3
Caption: Click here for additional data file
Genes (12): MS4A6E, ADCY9, PRDM10, NEU3, CCNI2, ZNF3, OLR1, HS3ST3A1, CPSF4L, SLC5A6, GPX2, PXMP4

Column: table_1.xlsx-Sup_Table_1D_Antago_Upreg-Unnamed_3
Caption: Click here for additional data file
Genes (12): CDK19, RNASEH1, MOCS3, CSF2, MLLT6, COX19, NUDCD2, ETAA1, UBE2E3, POLR2D, NEMF, SUDS3
